Gene lists read by software from the paper's tables and supplementary files (Rummagene). Names were converted to human gene symbols, whatever the organism studied; row order is not kept.

Genes (4): EXOSC10, EXOSC2, EXOSC8, EXOSC9
Column: pbio.3003202.s013.xlsx-Sheet1-Unnamed_0

Paper: PMC12158007
